Paper: PMC6627507
Gene lists read by software from the paper's tables and supplementary files (Rummagene). Names were converted to human gene symbols, whatever the organism studied; row order is not kept.

Column: genes-10-00463.nxml--Nearest_Gene
Caption: traits, of which six were for HCT, five for HGB, and five for RBC (**Table 2**)  Associated SNPs and nearby candidate genes for hematological traitsIFLTD1GPLD1LOC782927C23H6ORF142LOC788481IL31RAEDNRAAPOBSH3GL3LOC538958LOC529061LOC781495MUTATP2C1LOC100295170NEGR1TUSC1
Genes (10): APOB NEGR1 TUSC1 SH3GL3 MMUT ATP2C1 GPLD1 LMNTD1 IL31RA EDNRA
